Paper: PMC11996654
Gene lists read by software from the paper's tables and supplementary files (Rummagene). Names were converted to human gene symbols, whatever the organism studied; row order is not kept.

Column: Table3.docx-0-Gene
Genes (13): PDX1 CHGA NKX6-1 NEUROD1 MAFA INS GCG NKX2-2 SST PAX4 SNAI2 ISL1 RPLP0
